Paper: PMC4102936
Gene lists read by software from the paper's tables and supplementary files (Rummagene). Names were converted to human gene symbols, whatever the organism studied; row order is not kept.

Column: bjc2014253x3.xls-Sheet1-Supplementary_Table_1_Primers_used_for_RT-PCR
Caption: Click here for additional data file
Genes (11): ABCB1 ABCG2 ACTB B2M BMI1 CD44 EPHB2 EPHB3 LGR5 MSI1 NANOG
